Paper: PMC4516642
Gene lists read by software from the paper's tables and supplementary files (Rummagene). Names were converted to human gene symbols, whatever the organism studied; row order is not kept.

Column: v1.xml-Table_2-Unnamed_0
Genes (10): ADCYAP1R1, ASIC1, BDNF, CCKBR, COMT, CRHR1, FKBP5, GAD1, SLC6A4, TMEM132D
